Paper: PMC11793774 (part 3 of 25)
Gene lists read by software from the paper's tables and supplementary files (Rummagene). Names were converted to human gene symbols, whatever the organism studied; row order is not kept.

Column: ppat.1012456.s003.xlsx-Activated_cDC_2dpi-Unnamed_0
Genes (37): MYLIP, APOBEC3D, S100A4, DYNC1I1, LAMP3, LAD1, APOBEC3H, CXCL13, APOL6, SLC2A6, LGALS3, FABP4, HEXB, CALM3, AIM2, CTSD, PPID, RAB11FIP1, CCL22, SNN, TNFSF12, MT1E, LGALS3BP, LCN2, BLVRB, MT2A, RASSF4, CYP27A1, CIRSR, EDNRB, LIG1, MRC1, CCL18, RGCC, SDCCAG8, RAMP2, TMEM176B

Column: ppat.1012456.s003.xlsx-Activated_cDC_NX-Unnamed_0
Genes (278): SND1, SLC2A5, EPB41L2, ID2, IL12B, PGLS, SENP5, ACAA2, SOD1, TRIM25, FHL3, DNAJA2, ITPR2, CYB5A, IER3, NCOA4, STARD10, DCTN3, CAPZA2, MANBA, PLAAT3, MAP2K5, OSTM1, E2F3, GPR107, IPO5, GABPB1, SCAF4, TBC1D2B, NFKBIE, A4GALT, FAM174C, HCST, SIAH2, UQCRH, FMNL3, VPS13C, GMCL1, CREG1, SLC44A1, PPM1E, OTULIN, UQCRQ, TRIM28, CYB5B, LIPA, PLGRKT, ASAH1, IGSF8, NENF, TSC22D4, KLF7, RIOK3, RPN2, DPP7, ADH5, KMT2E, MTCH2, GBP3, ANXA11, DYNC1I1, CD58, MARCHF7, DERA, PARP14, SURF4, ACLY, EIF4EBP2, PRRC2A, EXOC5, SNX22, DIP2A, PRR14, LILRB4, FAM120AOS, XRN1, SDC4, SHTN1, SLC38A9, AGPAT4, DYNC1H1, RABL6, VPS50, NSA2, CCL17, TUBB2B, IFI27, MCUR1, SLC2A6, ATL3, TSPO, PPCS, FAM168A, GCC2, AVL9, INPP5F, DPH7, MRC1, CD1B, MRI1, ZNF148, PDCD1LG2, KDELR1, PSMD12, TMEM126A, ABHD13, CTBP1, CPEB2, BLTP3B, CTSD, POLR2E, HIF1AN, VTI1B, RARRES1, NOSIP, TMED9, RSBN1L, HYOU1, SESN3, TXNDC9, HUWE1, MXD4, ZC3H12A, SCAMP3, ANAPC11, NCF1, PLAAT4, FNDC3B, THRAP3, UBE2Q2, PGGT1B, SF3B2, ZNF644, TNFRSF11A, RSF1, PLAC8, FOXN2, MARF1, ADIPOR1, TOMM7, TTC17, APOE, NPL, SNRNP200, RNPEPL1, RRAGC, ABCC5, RGS1, CDYL2, ITGAX, MDH1, CLINT1, ZFYVE26, CD86, CCDC12, PRMT9, YJEFN3, DCK, NSD3, LIMCH1, HR, MAP3K13, TASOR, GRSF1, MT1E, STAMBPL1, AKT3, RBM25, IFI6, TRIM13, ST13, ATRAID, NRROS, RELL1, HNRNPC, LYPD1, TRIP12, SNRPD3, ACBD3, SPCS3, APBB1IP, CXCL11, PLXDC2, RNF41, ZNF296, NR1H2, CDK2AP1, PITPNM3, UQCRB, ARHGAP32, LIN7C, TEKT1, SMARCC1, FBXO27, MX1, SIRT7, SMG1, SLC25A4, SLC43A3, CYP27A1, GMIP, DAAM1, FBXO46, CYP2S1, SERP1, APOBEC3H, EIF4A3, USP10, DHX37, FNBP1L, CFD, SERPINA5, NRM, NCOA3, PRDX5, CD1E, WBP1L, ACSL1, CYB5R3, AIRE, ARL6IP4, CAMKMT, GPNMB, PDZD8, PLPP4, CD80, FRY, SUCNR1, COQ6, ZNF268, KATNBL1, MRPL35, ARHGEF1, NR3C1, MOSPD3, ATAD2B, TREM1, TTYH2, MIF, NINJ1, ADAMDEC1, TRIM38, DST, GFER, ERC1, LSM10, ARHGAP1, RAMP1, USP3, PARP6, PLEC, HERC6, MTMR4, IRF8, FYRD1, GBE1, GABARAPL2, CORO1A, CERS6, SRSF7, PDCD2, PLD4, DGKH, TSC22D2, RBMXL1, C1QC, ITGAE, MPHOSPH8, CSNK1G3, IDO2, MGLL, NXPE3, FAM76B, LAMTOR4, IL15, KMO, RHOG, ABCD2

Column: ppat.1012456.s003.xlsx-B_cells_2dpi-Unnamed_0
Genes (100): TRIM38, MRPL10, OAS2, RPA3, SPATS2L, LGALS3BP, S100A13, PARP12, SLC38A5, CR2, SELL, PHF11, SLC9A9, SMG7, EPSTI1, FKBP5, STAT1, NUCKS1, TMEM62, TBC1D1, PRKCE, IRF7, PI4K2B, FGD6, DDX60L, AHNAK, REST, PAPSS1, TXNIP, ARHGAP4, HERC5, JARID2, TRIM5, ETNK1, EXT1, ATXN2L, CIMAP1B, ACO2, ZNF706, CDK5RAP2, MX1, RNF213, JAK2, UBE2L6, PLAC8, HSPA14, SAMD4A, FOSB, IFIT1, TNFRSF1B, ABLIM1, APOBEC3H, PARP14, RBMS1, TNFRSF13B, CCSER1, RAB31, IFIT2, SH3BP5, ISG20, IFI27, PLAAT4, CMPK2, SVBP, OAS3, RBPJ, PBX3, ANXA4, CD83, UBR5, SETD2, CRIP1, SRSF6, RNF167, PML, OASL, UNC93B1, IFI44, BCL6, LMNA, HERC6, TMEM131, S1PR1, ANAPC16, CCDC50, MX2, BCL11A, RERE, DYNLT1, SMU1, NDFIP1, PAPOLA, ISG15, VIM, SIT1, RSAD2, GBP3, S100A4, KCNH7, TMEM123

Column: ppat.1012456.s003.xlsx-B_cells_NX-Unnamed_0
Genes (216): ATG12, ICAM3, BMP2K, REXO2, ARHGDIB, PDLIM2, IRF4, UBE2E2, XPO4, SEMA4A, PTBP1, MBD2, STK39, MRPS15, S100A6, ADPGK, EAF2, NAA10, SURF4, YIF1B, SELL, PSMA2, SH3BP1, LPIN1, CD200, IQCB1, MTCH2, SYPL1, RNF187, PSENEN, IFI6, COMMD4, NDUFB3, MYO1E, PARP6, GPR65, CLIC1, SYK, CD82, BLOC1S5, TKT, CADM1, NFKB1, BAX, DUSP2, PRDX5, CRIP1, TNFSF12, NFKBID, OTOS, RAPGEF2, COTL1, PLP2, GPBAR1, G3BP1, COMMD5, EFHD2, SNX29, COX7A1, RRBP1, MAN1A1, SCAPER, EIF4B, ATP5MJ, DNAJB1, EDF1, HSF1, DCP2, PRPF40A, EHD4, TMEM243, FCRL5, S100A10, CNDP1, TYROBP, SPAG16, DYNLL1, TWF2, XPC, SIGLEC6, ELK3, IFT57, C1QBP, SLC2A3, GPR132, FOXO1, IFI27, ZEB2, STMP1, PPP1R18, CAST, CMTM6, TNFRSF13B, CD52, IDH3G, SOX5, DDIT4, CFAP97, LSM5, RRAS, DIP2B, MRPL34, RSU1, FNDC3B, PRCP, PRDX1, CD44, SCIMP, ZC3H10, CEP85, TMEM248, JCHAIN, MRPL41, ISG15, TXNDC11, RAB31, ABLIM1, HPRT1, CBX3, SRI, MZB1, ITGB2, PPDPF, RAP1A, MYCBP2, EIF4A1, NDUFA8, SLC25A10, PLBD1, RIN3, CCT4, CCNI, HARS2, MAP2K4, CCDC50, CHCHD2, ATOX1, VASP, DYNC1I2, ACTR3, CDC42, ANXA2, ANXA1, ARF5, S100A4, SMARCA5, SEM1, WDR1, DBI, DBNDD2, TNNI2, TENT5C, TCIRG1, NAP1L1, CHIT1, AGFG1, NSF, SMARCA2, BHLHE40, SH3BGRL, ASCC3, CHCHD10, CPPED1, DYNC1LI1, VAMP8, ADA, TSPAN33, TMEM222, FHOD1, ADGRG5, ANXA4, AP1S2, CD1C, PARVG, VDAC3, UBE2V1, SEC31A, CYFIP2, TASP1, GSN, HCK, TLN1, CAPG, FCRL4, LMNA, PPP5C, NDUFB2, KRR1, TAGLN2, RHOG, ACAD10, RNF216, MYH9, SMIM14, DEPP1, NDUFS8, CGGBP1, LPXN, UCP2, LCP1, ARPC3, ANP32E, TLE2, ABRACL, S100A13, MSI2, MYO1G, RILPL2, WSB1, KIAA0040, OSBPL11, POU2F2, ATF5, BST2, CIITA, MLF2

Column: ppat.1012456.s003.xlsx-cDC1_2dpi-Unnamed_0
Genes (365): ASB2, AKR7A2, UBQLN1, MED27, PLP2, MIDEAS, EEF2K, ARMCX3, PUM2, SMCHD1, HNRNPU, LRRC1, MX1, UBA2, CLIC2, GNAO1, NDUFS4, IFI27, PLXNC1, SNRPD1, ERP44, SNX10, RNF213, S100A6, CYRIA, IFI44L, DUSP5, SLC66A2, DNAJB9, BIRC3, FKBP5, AQP3, ZFAND3, H2AC6, SLC7A5, TOMM7, RMDN3, TM9SF2, SPG21, CFAP36, CD80, LSM7, TMEM94, ATAD2B, ANXA7, COQ4, RBM47, MTIF3, VASP, CISH, CIITA, SRGAP2, RAB8A, GTF2H1, OXSR1, ZDHHC12, HDAC9, CD53, CYSTM1, ACBD6, CDC34, IFIT5, RAB18, NHERF1, UBR3, MAP2K2, PPME1, EIF3B, MCM9, ZMAT2, MYO9A, TRIB1, ALCAM, TMED1, GPR183, DUSP10, RAB5C, UBE2L6, SLC46A3, IL7R, APOL2, SPTAN1, SSR1, TCF4, ZNF689, TIFA, PHAX, ZBTB46, CMTM2, UTRN, CYP27A1, HIKESHI, NFE2L2, WDR44, AP1B1, APOE, ZNF217, GADD45B, SCMH1, ANK3, APLP2, POLR3GL, HSPA4, OTUD5, ECD, RETN, MARK3, SEC61A1, EHF, MRPL18, NAE1, CTSD, TPD52L2, SLC25A26, DGKH, IQGAP2, ZNF267, XIAP, DOK1, MAP3K8, CLPP, UVRAG, CD200R1, ELAVL1, TMEM50A, TM7SF3, FCER1G, HEXB, PHKG2, COX20, ATP10A, SUSD6, KTN1, TNIP3, TMEM63B, S100A4, MT2A, MPG, ISG20, DDA1, SPIN1, MYO1G, MIF, PLXDC2, RIT1, TXNRD1, COPG1, MAPK8IP3, TRIOBP, RGS16, SERPINA1, ABCD3, TP53BP2, PIAS2, TANC2, FABP4, SPCS2, IMPDH2, LTB, GPX4, PPM1E, DUSP22, SMPD4, BOD1L1, HEXIM1, FAM241A, CCND1, CD226, RELB, SIKE1, ITGAL, DYNC1H1, FERMT3, JUP, SETD1B, CD38, COBLL1, SAR1B, ISG15, SEMA7A, DPP8, CMC1, CCNH, FAM135A, APOBEC3A, PLA2G4C, GRK3, FLNA, PIK3AP1, TNFSF10, SLC25A28, SMC6, KLHDC2, SIPA1L3, UNC93B1, CMTM3, SSR3, RASSF2, HERC6, STAM2, SBF2, CD69, ZMAT5, E4F1, SLC23A2, RNF38, ATXN7L3B, GPR82, CD33, RNF167, AIDA, GALNT7, NIN, CBX1, AP1G2, GNG2, TMCC1, CSNK1G3, EXOC3, HM13, CCSER1, APOC1, ILRUN, MRPS34, MS4A7, GIMAP6, NUP214, ERGIC2, HSF1, LPAR5, TBC1D4, SLC38A1, CERT1, RSBN1L, ATP6V1C1, VWA3B, SLC43A2, CNPPD1, ACAD10, C1QC, MBD2, CD52, HERC5, BORCS5, ARHGAP18, ETF1, CCNY, GNPTAB, XCR1, TAMM41, PITPNA, DOCK10, HEXD, TIMM21, ARID1B, DOCK2, ZNF609, RNF115, SDC3, REPIN1, BABAM1, ZMYM2, RTF2, NIPA2, TFE3, GALNT1, MTMR1, DKC1, PTPRCAP, DENND5A, TRMT10C, NUDT5, TMEM87B, EDF1, TRIP12, UXS1, ANKRD17, STRN3, CAPN1, PNMA1, MED21, GAR1, FOXP1, AFDN, ATP2C1, LIMD1, OTULIN, CD2AP, TIRAP, SSNA1, ANXA5, GLRX3, SUZ12, FIBP, KIAA0232, C1QB, BTN2A2, HIBADH, HSPH1, UBE2E2, CCK, ARL14EP, COX7B, FAM13B, SNX9, HMGB1, LYPLA1, CCAR1, GSDMD, PHIP, HADH, KDM5A, HECA, IFIT3, RALA, TM9SF1, SPAG7, SYNE2, OPA1, CASP3, TLNRD1, TMED3, PRKAR2B, TRIM27, RASAL3, TLE4, WDFY2, FBXO6, FAAP20, ERICH1, RNF149, CDC42EP3, LIN7B, FOXN2, SCARF1, GRB14, TMEM165, GRSF1, SAR1A, HMGA1, CLCN5, RAP2B, MRPS9, AHCY, EXT1, ZFYVE16, PGAM1, EPC2, EIF4EBP3, DBI, CENPV, TRPS1, RASGRP3, RNASE6, CDC16, MRC1, ATRX, FUCA2, TJAP1, POLR2E, MMADHC, ACSL1, BCAS3, BSCL2, ARHGDIB

Column: ppat.1012456.s003.xlsx-cDC1_NX-Unnamed_0
Genes (238): CSTA, CTSB, SPATS2L, XBP1, PRKAG1, ITGB7, RPAP2, MPST, PPM1B, INPPL1, DNASE1L3, ADAR, CDKN1A, WWC2, TIMP1, ST3GAL5, YIPF3, SLC39A1, HIP1, AIF1, DSE, PSMA2, OMA1, NAGK, LPCAT2, DLD, LIMCH1, EWSR1, RASSF5, KLF10, SOCS1, ISCA2, ARHGEF6, TMEM106C, AKAP8L, NUB1, LSM14A, COMMD10, MATK, VAV3, TFG, HSF1, TUBB6, IMPDH2, MACO1, IFI6, LMAN1, GPR157, TDG, SMARCA2, SLFN5, CCDC25, BCL2A1, LMTK2, CCDC186, ARL4D, PPM1M, MRPL52, POLDIP3, ARL15, BLOC1S2, MAP2K1, CD79A, IDO1, ARRB2, COMMD8, H1-4, DNAJB1, HSPA12A, PAOX, RPF2, RNF121, ISG20, CIMAP1B, KRIT1, DHRS9, CST7, ADGB, PCYT1A, PHF11, NGLY1, NOAZFP, SERPINA1, PSME2, B3GNT2, CCDC6, APOL6, SLC2A3, OAS2, ARHGAP45, AHCY, LAP3, BTBD3, IL17RA, C5orf15, PSMB3, HADHB, GGA3, APOBEC3H, RNF213, NECAP2, HDGFL3, ACADVL, PLP2, AKAP9, TMEM35B, APOL2, ICAM1, UNC93B1, ATP2B1, GNAO1, TMEM238, LAMTOR3, GADD45B, CKB, NAA35, CSNK1D, EHBP1L1, NENF, SPRYD7, CD80, ELAVL1, IL10RA, NINJ2, PLAAT4, CUL1, USP47, NAPA, SCIMP, EIF1AX, APC, CREB1, HM13, HMGCR, TNFAIP3, CDC42SE1, ADRB3, PLAAT3, AQP3, RFTN1, CXCL10, FZD3, CD47, DUSP2, SOCS3, DTX3L, MX2, CXCL9, SLC1A5, PSMD8, EPSTI1, CHID1, DGCR8, IL18BP, CALM3, IRF1, RUNX3, IL2RG, ISG15, TRIB1, APOBR, CD83, PRR13, WARS1, FBXW11, FARP2, UBE2L6, DUSP5, PTPN22, IRF7, IKBKG, RNF114, CARD11, GBP3, CYP27A1, SPCS3, PIM3, SCN9A, RGCC, PLAC8, EFHD2, SLMAP, JUNB, GAS7, CD38, ADAM28, MRPL14, PIN4, GTPBP8, LMNA, LGALS3BP, STAT1, SYNE2, NSD1, HSBP1, SPNS1, SFT2D2, MX1, APOBEC3D, LITAF, UCP2, JOSD2, BTG1, LYN, MESD, STYXL1, ETF1, ARL2, IGFBP6, IFI27, AHNAK, CSNK2A1, SCARF1, TBC1D5, TXNL4A, ZFP36, BIRC3, MTHFD2, LRRK1, CLDND1, SNX20, PI4K2B, TARDBP, PSD4, MAP4K4, SLC66A3, CCDC50, UBASH3B, EPB41L2, IGSF8, MT2A, PPP3CA, BLOC1S4, PPP1R14A, IRF9, LYAR, SCN2A, HNRNPLL

Column: ppat.1012456.s003.xlsx-cDC2_2dpi-Unnamed_0
Genes (121): SMCHD1, SAMD9L, PLAAT3, SDC2, GPR132, STAT1, IL18BP, IDO1, ISG15, LGALS3, C1QB, S100A4, KCNH7, PPARG, OAS1, ASAH1, SERPING1, RNF19B, ACAD10, CFD, ALOX5, PLA2G4C, IRF7, MX2, IFIT3, CD80, SLC38A5, INSIG1, PSME2, CD69, IFI44, CXCL10, APOBEC3D, UBE2L6, NR4A3, APOC1, NUB1, IRF1, EXT1, NUCKS1, NT5C3A, CXCL11, GPNMB, APOBEC3H, PLTP, CLNK, APOBEC3A, APOL6, H2AC6, CTSD, SDC3, PTPN1, RETN, RIGI, CYP27A1, EFR3A, OASL, IFI6, IFI27, HERC5, IFIT2, EVL, IL1RN, CD33, SNX6, C1QC, CLEC10A, PRSS55, DDX60, GBP3, FKBP5, ZNFX1, CD14, HSH2D, DDX60L, CD9, PLAU, APOE, CMTM7, GADD45B, MT2A, LTC4S, PTAFR, SLC11A1, DHRS9, PLAC8, GPX4, IFIT1, DNPEP, IFIT5, PPM1J, CD38, TNFSF10, CCL17, PLAAT4, LTA4H, CD52, CLEC2B, JUN, MX1, LGALS3BP, PLA1A, JAK2, XRN1, CMPK2, APOL2, SLC71A2, ETV6, EPSTI1, OAS2, PARP9, RSAD2, PARP14, CITED2, DDIT4, ISG20, CPM, RELL1, CD274, BCL3, IFI44L

Column: ppat.1012456.s003.xlsx-cDC2_NX-Unnamed_0
Genes (157): CD81, EIF2AK2, PLAAT4, CCL17, S100A4, LMNA, IL15RA, IL18BP, PSMB8, CXCL9, LRRFIP1, IFI6, SPATS2L, PLEKHF1, NINJ1, CD9, HERC5, NCKAP5, IGSF8, LY86, CYTIP, FCGR1A, GAS7, SLAMF7, S100A6, MX2, CREM, LTC4S, IFIT1, PLA2G4C, CUL1, ISG15, ACSL1, PID1, GNA13, RASL10A, RIGI, PLAAT3, CTSH, RTN1, ABCA6, OAS2, CD40, RGS14, CD38, CASP12, IFI27, PSMB9, SOD2, TBCB, MTHFD2, MZT2B, GNA15, IFIT3, ARHGAP18, CXCL10, PLP2, SERPING1, PLXNC1, YWHAH, NAAA, JUN, GBP3, RAB7B, IFI44L, RBL2, GBP7, SIGLEC6, PLAC8, IRF7, IRF1, AKIRIN2, CD44, RGS1, FABP4, TSC22D3, PSME2, PLEK2, UCP2, APOL6, RNF213, CXCL11, DHRS9, BCL2L14, MTMR12, CD37, ID3, DGKA, APOL2, ALOX5, SOCS1, BCL2A1, AHNAK, CYP27A1, PLTP, PLA1A, XAF1, OGFRL1, CCDC88A, SDC2, RESF1, DSE, ARHGAP26, PTPN18, RNF114, MX1, PSMB10, PLAU, VOPP1, PTPN1, NR4A3, CRIP1, CD1C, FCGR2B, C1QC, GLUL, PAPSS2, CLEC12A, CD207, IDO1, BIRC3, MT2A, DHX58, A4GALT, TBC1D8, TRPS1, ADRB3, SNX22, GIMAP4, LGALS3BP, MTCL2, OASL, CD274, CD33, PTPN22, PSMB2, DUSP5, SLFN5, RALA, NUB1, AQP3, ISG20, ESYT1, PLEC, EPSTI1, STAT1, UBE2L6, CCR7, PML, CLEC6A, PLBD1, OAS1, H2AC6, PARP14, CAMK1D, ZNF385A, TAGLN2

Column: ppat.1012456.s003.xlsx-Epithelial_2dpi-Unnamed_0
Genes (418): LRRC43, SHANK2, MS4A8, SPAG17, AK9, CFAP126, PRRC2C, VNN1, EML2, TRAK1, GLT8D1, CIMAP3, WNT5B, NWD1, SPAG16, TCTN3, DRC8, DZANK1, RFX2, KLHL32, EFCAB11, SPACA9, LKAAEAR1, DIXDC1, CFAP100, GABRG3, TPPP3, IFT74, TTLL5, EPAS1, HEMK2, TMEM123, TMED9, TANC1, ANKRD65, CCDC60, YEATS2, CAP2, CNIH3, RP1, SSBP2, CIB3, IQCE, DNAI3, CLDN8, HOPX, CCDC39, FAR2, MORN3, SLC25A36, SNTN, CASP1, FGF13, GRK5, DNAJA4, EFCAB10, EYA4, CFAP52, CCL18, TMSB10, SERPINA1, AK7, SYN2, CIBAR2, FLNA, GRN, NTN4, BEND5, AQP3, DYNLRB2, ADAMTS12, CLEC4A, CFAP69, CATIP, WDR38, WFDC2, OASL, DNAAF11, LRRC23, CCP110, SPATA6L, PLS1, VNN2, UBE2L6, NME2, MOK, IFT43, DZIP1L, NEK1, NBEA, SRGN, TTLL9, TMEM232, HBS1L, SCGB3A1, COTL1, SPNS3, CXCL16, RPGRIP1L, SPAG8, APOE, DNAH5, CEP126, OSCP1, LGALS3BP, DNAI1, ECRG4, SYAP1, CFAP44, CSPP1, CFAP73, ODAD2, CCN2, PLBD1, MLF1, DYNC2I2, RSPH1, VMAC, DNALI1, SPAG1, VIM, DNAAF4, LRGUK, NTN1, RSPH9, AGPAT3, SSBP4, CFAP70, CXCL10, TYROBP, DNAJB13, LBH, IL1RN, RFX3, FCER1G, MYO1E, AKNA, RIIAD1, CCDC170, NHSL1, CTSH, IFT56, SCGB1A1, DNAI4, ANKMY1, ECT2L, CCDC33, CRYZ, SEMA3C, SPA17, HLTF, HYDIN, CFAP299, CFD, ARL6, CERKL, NEDD4L, FCGR1A, DDX24, ISG20, DNAAF6, LYN, STRBP, CFAP276, MCL1, CKB, DRC11, ALOX5AP, RAMP1, DZIP3, WDR19, PTPRN2, CFAP157, ANKRD31, TCEAL2, FHAD1, TRANK1, TSPAN2, VWA3B, SPAG6, TEKT2, AK8, RUVBL2, KIF27, SNAPC1, LRRIQ1, PITPNM1, MRLN, LCP1, TSPAN6, PACRG, KIF6, TTC29, DNAH2, ARHGAP42, PTPRC, B9D1, TTC34, PPP6R1, COL21A1, FZD6, ELL2, PROM1, AKAP9, CFAP77, CC2D2A, BASP1, DNAH12, S100A4, GZMB, MYCBPAP, ARHGDIB, RUVBL1, CCDC148, TTC8, MDH1B, NEK10, SANBR, ALDH3A1, IFT38, IFT27, CCDC30, ZMYND10, CHIT1, TRMT9B, ARL3, ARMC2, DYNC2H1, ANKFN1, LY86, FOXP2, LYZ, SPATA17, NOTCH2, IDO1, APOL6, CFAP61, SOCS1, RNF167, DRC9, NUCB1, FOXJ1, LAPTM5, DRC3, PLAAT4, BBOF1, MUC5B, SH3RF3, ARL13B, HEATR9, MBD1, FUOM, MAPRE3, CXCL11, MATN2, PCID2, CDH26, CRACDL, MRPS18B, CCDC191, HSPA12A, DYNLT4, TSPAN19, NOS1AP, WDR49, UBN2, RGS22, CCDC138, AKAP14, CFAP46, DNAH10, ATP2C2, TRIM5, MARCO, SH3BP2, CTXN1, TUB, SYNE1, WLS, CRACD, ARMC3, PRUNE2, POLR2I, ENY2, CFAP54, ABI2, AKR1B10, LTBR, FLACC1, ULK4, OCEL1, MLPH, FBXO15, CABCOCO1, SPEF2, CST3, ERICH2, PLXDC2, CFAP144, AHI1, PPIL4, MCEMP1, ATP2C1, SPATA18, IQCK, PIERCE1, UBXN10, ZNF429, PHLDA2, CEP350, PPIL6, ABCG1, ROPN1L, ZBBX, LTA4H, ZYX, TNFSF13B, LHB, YWHAG, CFAP161, DNAH9, PYCARD, PPP1R42, GAS7, DRC4, DNAH3, STMND1, LCA5L, CFAP210, SYT5, CSMD1, IGFBP5, WDR54, IFIT2, GBF1, CFAP57, FCN3, CYBB, DNAH6, TREM1, CCDC146, DNAH7, MTCH1, EMP3, CD44, DLEC1, PLAC8, INHBB, PBXIP1, STPG4, PLA1A, CDC14A, APOC2, MRC1, AK1, RETN, LDHA, KIAA2012, EFHC1, CLCA1, APOC1, UBR4, CFAP221, CFAP43, XBP1, TRIM25, ADGB, TMC4, GBP3, PCDH7, PCNX4, LRRC36, IFT54, FBXL2, DTHD1, FANK1, SLC60A1, CFAP99, PCSK5, B4GALNT3, VWA3A, EIF4G3, RHBDF2, PLTP, DNAI7, TOGARAM2, NICOL1, CCDC69, OXA1L, TEKT1, RAC2, SMIM22, NSUN7, CIMAP1B, MAPK15, PIGR, ANKRD66, ARL2BP, RSPH14, TTC16, MUC1, CHI3L1, LNPEP, TRPV4, G3BP2, SCN2A, JHY, IQCH, DCDC1, CEP104, HSPH1, ZSCAN18, ENKD1, GALE, NXPE3, ADGRF1, FN1, KCNK1

Column: ppat.1012456.s003.xlsx-Epithelial_NX-Unnamed_0
Genes (486): B4GALNT3, CEBPB, RAB32, TOGARAM1, LY86, SEC11C, FANK1, CD44, LCN2, VWA3B, APOC2, TRIM37, BCAM, CEP290, SPATA6, TSPAN2, CIMAP3, CCDC181, ATP2C1, CFAP57, FAXDC2, CDH26, MBOAT2, ZKSCAN1, SH3BP2, ENKUR, RUVBL1, SCGB3A1, IFT80, PPP1R42, LRRC27, HYDIN, CYBA, NWD1, NFKBIA, TSPAN3, TTC6, CFAP99, DUSP1, DNAH6, PCM1, BPIFB1, ANKUB1, IFT54, GLB1L2, MS4A7, TEKT4, ETHE1, TYROBP, SLC34A2, DNAI4, CCDC30, AK9, OCEL1, PIH1D2, FAM174A, SYAP1, TPPP3, LENG1, PTPRN2, SRGN, EFCAB11, BSCL2, SQSTM1, UNC119B, DNAH1, DNAH2, FBXO36, SYN2, FAM13A, LHB, DCXR, CCDC138, PLXDC2, SPATA17, PPOX, PRKAR2A, KCTD1, DYNLRB2, VWA5A, KANSL1L, TNFRSF19, TMSB10, SPAG6, CFAP276, RGS22, CAPSL, DNALI1, CCDC60, ADGRL1, EVI5, C1QC, B4GALT5, VWA3A, RSPH9, LYZ, HEATR9, CCDC146, ITM2C, MLF1, NAT14, UBALD2, CCDC33, SPI1, IGFBP5, PPP6R1, LYPD2, SPR, DRC12, ZER1, TUB, DRC8, CHIT1, ATF7, SPEF2, HSPBP1, FN1, ODF2L, SPACA9, ZRSR2, CTXN1, OFD1, TMEM107, MDH1B, SLC44A4, RMDN3, HP, F3, CEP104, LAPTM5, ANKRD65, CSPP1, ARL3, MED31, ITGAX, CCDC180, MX1, AKAP14, CEP126, VIM, ATP2C2, CIBAR2, CFAP126, AIF1, AKNA, SEMA3E, SLC18B1, PRR29, DNAAF6, PI3, ALDH3B1, ECRG4, CFAP157, NCF1, TMC5, ARMC3, RIBC1, IRS2, KIF26B, LRTOMT, OSCP1, CLU, ADGRF3, MYH14, DENND2B, PRUNE2, MNS1, TUFM, ODAD2, MCEMP1, UROS, TREM1, CD68, CELF2, SLC22A4, EAPP, EVL, CYB561, IFT46, DNAI2, PZP, ZMYND10, MAPRE3, DRC9, TTLL10, CEPT1, C4BPA, JHY, FZD6, BTG2, DNAI1, TF, CFAP45, FUT5, RAB31, PPARG, CAPS2, ARL2, ECT2L, PIERCE1, TMEM67, CD36, CCDC39, NEK1, RETN, CIB1, HOPX, CTNNAL1, NICOL1, MFN1, WDR19, COL4A5, PSEN1, DTHD1, EMP3, IFT172, EFCAB10, IFT22, CD14, ZNF107, CFAP70, EFNA5, ARMC9, KIF19, PITPNM1, FDX1, SPA17, PROM1, EFHC1, ACLY, SPNS3, FABP4, RIIAD1, WRAP53, CKB, ZDHHC1, TWF1, C2CD3, TMC6, SSBP4, NBEA, NPC2, ACVR1, FOS, ALOX5AP, RFX2, NUDC, DNAAF4, BBOF1, LKAAEAR1, ANKMY1, NDUFAB1, MATN2, CDS1, CFAP61, WDPCP, IFT43, TJP3, KIAA2013, CSRNP1, FOXJ1, MARCHF10, GLIPR2, ZFPM1, LRRC46, TTC29, ARMC2, PRKAR1A, CPM, RSPH14, CFAP100, GRAMD2A, C11orf97, F11R, GOLGB1, CFAP144, CD48, ACTN1, UFC1, RHPN1, CARMIL1, CUEDC1, ST6GALNAC1, FOSL2, APOC1, DDX1, TRMT9B, DPY30, DALRD3, SERPING1, TMC4, MORN5, SPATA33, WDR38, DYNC2LI1, ST6GALNAC2, DNAAF1, THSD4, CIMAP1B, FHAD1, COL21A1, ADGB, TMEM138, KIAA0319, TTC16, LBH, TEX9, RABL2B, RNASEH2A, CBR1, CCDC78, DNAJC10, TCN2, CD83, LTA4H, DNAH10, ANKFN1, PXK, ROPN1L, FAM81A, SMIM22, SFTPB, ERICH2, TSNAXIP1, DNAH3, EIF4EBP1, BORCS8, DNAH5, PDZK1IP1, PPIL6, HTATSF1, RSRC2, TPP1, ASB14, KIF9, HMG20B, GALM, CST6, GPNMB, FAM216B, DRC3, B9D1, TIPE1, FTO, LGALS3, CTSA, DNAH7, FBH1, DENND6B, KREMEN1, CFAP73, CFAP65, FCER1G, MPST, CCPG1, TM6SF1, DNAH9, PACS1, SLC51A, KIAA0319L, DNAI3, SPAG8, LRRIQ1, MAFF, MS4A8, TMEM212, KATNB1, TOGARAM2, CFD, ADGRF1, LRRC23, BBS4, ODAD4, AKAP9, FCN3, NPHP1, CFAP161, CMBL, DERL3, DYNC2I2, APOE, NCOA7, ARL13B, RIBC2, GSTK1, CTSH, LRP1, TMEM232, TMEM14A, DNAH12, EHF, FUZ, ERLEC1, DYNC2I1, SMYD3, SCD, LMO3, MAK, TCEAL2, FERMT1, IFI30, CCL2, DRC10, KLHL32, CFAP69, ADCY2, CATIP, MRPL40, NEK10, DNAJB13, ZEB2, NME5, GALNT3, RPGRIP1L, TTC21A, CD81, PHB1, SPNS2, RSPH1, ULK4, CIB3, MBD1, AK1, LILRA3, AGPAT3, MRC1, C1QB, TTC23L, CFAP44, ID2, IFT27, IL33, FLACC1, POLR2I, SPAG1, PTGDS, SNTN, DNAI7, ANKRD31, PROSER3, PASK, CCL18, ADSS2, CTSC, VMAC, DNAAF19, CFAP210, DNAAF11, VPS26A, DIXDC1, CLXN, VPS13A, IFRD1, SLC5A8, SYNE1, SPAG17, MAPK15, ME1, S100A9, GRN, DTX2, MARCO, TEKT1, SPAG16, TMED4, IFT38, SLC7A6, CFAP43, CHI3L1, CERS4, CSF3R, KIFAP3, AK8, MYCBPAP, FUOM, TMEM231, TSPAN19, HBS1L, YWHAE, CA8, CETN2, SPATA6L, NOL7, ADAMTS12, TSPAN6, ZSCAN18

Column: ppat.1012456.s003.xlsx-Macrophages_and_Monocytes_2dpi-Unnamed_0
Genes (41): IFIT1, IFIT2, UBE2L6, OAS1, CXCL8, IRF7, GBP3, ISG15, PLA2G4C, CD4, RIGI, LIMCH1, SOD2, CD69, CD52, CMPK2, IL7R, IL1RN, ISG20, CXCL10, RARRES1, CELA2B, TNFSF10, SIGLEC1, PLAAT4, MX1, SDC3, ADAMDEC1, OASL, IDO1, HERC5, IFI27, OAS3, C3, APOBEC3A, EPSTI1, MX2, APOL2, RSAD2, OAS2, IFIT3

Column: ppat.1012456.s003.xlsx-Macrophages_and_Monocytes_NX-Unnamed_0
Genes (33): APOL6, RGCC, ECM1, MCM7, ADAMDEC1, CCL18, PTGDS, FABP4, ODAD3, FHL1, DST, ALOX5, CPVL, AZU1, CHIT1, APOC2, LMNA, KCNA3, CXCL10, IDO1, CHI3L1, PLD3, TREM2, CEACAM5, SOD2, C3, MARCO, SYN2, IFI27, TMEM176B, CTSH, GBP3, TANC2

Column: ppat.1012456.s003.xlsx-Mast_2dpi-Unnamed_0
Genes (1215): MAF1, ZBTB34, C3AR1, ZDHHC20, APOL2, DDX60, NDUFV1, KDM3B, HSD17B11, TIAL1, LGALS3BP, PPP1R21, HS2ST1, RAPGEF1, TRPC4AP, ALPK1, OLA1, QARS1, NPEPPS, TANC2, RCHY1, ZFPM2, POLE3, INTS6L, NOS1AP, CHCHD6, CCT3, AURKAIP1, RALGAPA1, CORO1B, TIMM17A, DAZAP1, STT3B, HPGDS, EHBP1L1, BZW2, MTCL2, CIMAP1B, FBXL4, DYRK4, TENT5A, UBL3, NAV1, CYSLTR1, KMT2E, MCEMP1, CHMP2A, SNTB1, ATG10, MAP3K3, GRB2, MRPS25, ARHGAP30, MED25, GOLGA5, CNBP, REV1, TOMM70, ARFGAP3, DPP9, GCSAML, NUDT16, SETD5, IFI6, CPSF2, PNKP, BMPER, GIGYF1, MED15, TMEM222, CCNH, ZSCAN26, SCARB1, IFI44L, HMOX2, KDM4C, SDHAF2, CEBPG, MFSD11, CD83, CISD2, ATP5MC1, SEC13, DECR1, MTM1, TPRG1L, NFKBIB, TBC1D17, UBXN2A, GLUL, SRRM1, TAF3, NICOL1, BABAM1, DMXL1, HERC4, BMP2K, GALK2, TOX, TANGO6, SEMA4D, CSGALNACT2, CCDC88A, NPTN, BMS1, SDF2L1, LTA4H, ABR, CDIP1, EXOC3, SF3B3, CD38, WASHC4, ATRNL1, TOP1, EIF4H, ABHD6, SMIM29, CNPY3, ATP5MC3, WDR48, IDO1, KIF13B, NUBP2, ORC2, VSTM4, HEG1, TMEM107, CENPV, MACROH2A1, M6PR, LRRK1, FLCN, FCER1A, IBTK, PIK3AP1, DAP, ACTG1, DHX36, MRPS6, TOM1, NLRX1, CABIN1, TBC1D22A, LAGE3, VEZF1, LSM5, RBM4B, SEC23A, POLA1, GRAMD1A, USP3, PEX11A, PRP4K, ARL16, PPDPF, ARRDC4, KAT6A, TNRC18, RMND1, SLC24A3, MAP2K5, SDF4, DYNLT3, NDUFA8, TUSC1, DHX58, ZNF425, PRR13, HIF1A, DAAM1, RSAD2, LIMK2, METTL25, AKR1B1, WWC2, CCL5, TNRC6B, LIMS1, CNOT7, HIGD2A, THSD7A, SLC2A3, VDAC1, ZNF638, MANSC1, RAP1A, LHFPL2, ATP9B, SENP2, ITPR2, ZNF93, TPSD1, ZNF706, GNAI3, MRPL10, HEXB, TAF1B, PTCD3, OSBP, DAP3, IL5RA, PON2, PPP2R2A, NFE2L1, SLTM, SH3BGRL, FAM76B, OXR1, SNX6, AMPD3, TIGAR, CDC42, ENPEP, VAV1, SKIC3, ZFHX3, TGFB1, CPM, CTPS1, MTHFD1, WIPF1, WWOX, PDHB, BTN3A3, GTF2H5, PARK7, PPP4C, INTS9, CPVL, PMPCA, TSPAN2, NAF1, MYO9A, JUN, TAB1, CHD1L, KLHDC2, DNAAF2, STUB1, DPH1, CHD8, EIF2S2, VDAC3, MRPL38, AASDH, PTTG1IP, PFKFB3, LAIR1, PDE1C, MCCC1, SUN2, ATP13A3, FAM114A2, THUMPD2, CDK4, COX5B, COPS7B, MARCHF6, RUBCN, MTSS1, DOCK10, TBC1D1, ZW10, PLCL1, VPS35L, CBX3, BCL7C, DECR2, CARD19, NDUFS8, ANXA2, JAK2, KREMEN1, ZNF169, H6PD, SLC9D1, SMS, MMS19, PDLIM1, RRBP1, STIM2, ERH, CBX7, APOL6, FBXO8, LPCAT2, TXNDC9, SCAMP1, U2SURP, TEC, FANCE, LSP1, ARHGAP6, PODXL, ABRAXAS2, OSBPL7, PPFIA4, PLAC8, R3HCC1L, FOS, KIF3A, POLR2H, ARID4A, PLXNC1, RSF1, SYNRG, TAOK3, HM13, DTD1, ZNF331, NDUFAF2, ACTN4, DNAJB1, LRBA, ZMYND8, PLEKHO1, GALK1, AGO2, MARS1, HSBP1, PLEKHA1, LRATD1, TDG, RRAGC, TBK1, ATP13A2, KLHDC1, PSMA2, RBM42, HAUS6, CYBA, CENPC, SLK, SETD3, KMT2C, CDC37, TNS1, NUMA1, OAS1, ACYP2, NRDC, ZNRF1, SH3KBP1, USP14, SWT1, GOLGA2, WEE1, PEBP1, SGSM3, PLEKHA2, SSH3, LENG1, HMGCR, HNRNPUL1, ESCO1, BTN2A2, PSMC5, CLPTM1, PAPOLA, PIH1D1, DNASE2, TMEM135, METTL21A, DENND2D, BAP1, CCND1, HERC5, EMC2, B4GALT1, P2RX7, DHX9, CNIH4, VAMP5, ELL, KLF11, RAP1B, PTDSS1, HCST, ABCB10, SAMD12, IFT20, NCAPD3, LDB2, ARHGAP35, OSTM1, ARF5, TRIP10, PAK4, ERO1A, IL27RA, KYAT3, STAM2, TALDO1, WRNIP1, CNTLN, MALT1, ATP8B4, SPART, ANP32B, KLHDC10, TMEM167A, AGFG1, CMPK2, HDAC4, VTI1B, GALNT1, TMEM80, NEK9, LYPLA2, BOD1L1, PPP1R9B, R3HDM1, TSPYL1, TSPO, ATP6AP1, LANCL1, JOSD2, PFDN2, OAZ1, AHNAK, TUBA1A, FOSB, MTCH2, PTP4A2, TMEM248, HMGCS1, ST3GAL1, APOOL, APLP2, OTUD7A, THAP5, HNRNPH1, MYL12B, SDF2, CD2AP, EIF4ENIF1, NDUFV2, BDP1, PAXX, ITSN2, PLEKHA5, GART, BRWD1, PAFAH1B3, TMEM87A, LYPLA1, MAPK1IP1L, CFD, MTAP, MAN2A1, MYH9, KLHL9, THAP12, AP1S3, TAF1D, SPINT2, DDHD1, WASHC3, TSSC4, ZNF593, JAG2, FCRL5, BUD31, TSGA10, PSMB4, INPP5A, LRMDA, SEPTIN2, ATG4D, MINDY3, PPP3CB, ATP5F1D, ARMCX6, RTN4, TBCC, CTSL, COMMD2, HELZ2, RRAS, CLCN3, RBM26, CAPG, NKAIN2, SPCS1, PLP2, NEK3, PABPC1, CUL4A, GRK2, ZFP36L1, NGLY1, LRCH3, UGP2, ANKRA2, PJA2, RMDN3, PRKCD, NELL1, DNAJC15, SNX1, DDX39A, SFRP4, SLC25A24, RXYLT1, HMGA1, EDEM3, PRKCB, NME7, DGKB, POLR3A, ISG20, CPT1A, SNX25, CD63, SAFB, PRR5, RNF126, RB1CC1, OTUD4, ERGIC3, KLF2, SF3B1, GSTM4, SPAG16, HYOU1, RIOX2, FARSA, ZC3HAV1, UPF2, HDAC7, PRKN, PER3, PROS1, NRM, FBXL17, EHMT2, NRP1, CSNK1G2, CHD9, LAMP1, EP400, CLEC2B, RDH11, PTK2, BIN3, VAPA, NDUFB11, TMEM38A, RAB10, PXN, PSMB1, MED17, ARL6IP4, PDLIM7, EIF6, NUDT12, TPK1, P4HTM, LPGAT1, DDA1, EIF3M, USF1, RTF1, UBALD1, SRBD1, ATP10D, DCTPP1, TCOF1, QTGAL, ACTR2, ABHD11, ASCC3, SYTL2, PDCL, PSMD6, NUCLEOLIN, SRPRA, FTSJ3, NCOA3, SNRNP200, NDUFA6, ARSB, CTSS, SHMT2, GLIPR2, KIF16B, SNX29, UBE2N, MARCHF7, ATF7, RGL1, VPS35, RHOH, VAMP8, PTPN11, SYF2, SLC25A32, NIPBL, RUNX2, HSPA4, SPTBN1, ATXN7L1, CYB5B, GRHPR, SERTAD1, CRBN, QDPR, PPM1G, SSR2, AUH, PSMC4, MCRIP2, BCL10, ACAP2, LSM8, LPAR1, GM2A, LXN, NT5DC1, RRP12, IDE, ZNF609, CCDC90B, TES, MPHOSPH8, CD81, FOXN3, COX5A, ANXA11, MORF4L1, SVIP, PPIG, ADGRF3, GATAD2B, YDJC, ITGA9, HIF1AN, BTBD9, SND1, DLC1, HSCB, CDK9, BLTP1, ST13, ERP44, SRRT, NUDT4, YPEL3, ENTPD3, CDC23, FOXN2, PSMA3, CEP170, NOAZFP, SDHAF4, FAM111A, HDAC10, NDC80, RARA, TRDMT1, GCC2, FMC1-LUC7L2, MPHOSPH10, COPS2, RETN, NR3C2, CDK8, RIN3, HS3ST1, TTLL10, SLC16A7, GBF1, GLMN, COPA, SIAH2, ADARB1, MBD1, H2AC8, EAPP, RGS10, MRPS23, LRRN2, CMAS, LCMT1, UPF3B, LTBP3, NDUFB7, PRPF6, SLC35D1, SEPTIN10, PDCD5, CD22, UFSP2, IFI44, BRD7, PCYT1A, EVI2B, MLEC, HSD17B12, MTPN, RECK, POMP, NFIA, HNRNPA1, KATNBL1, PXK, DTNB, PSMG2, IQGAP2, NMB, NF2, LIPA, SRSF2, SEPTIN7, SYNE3, DNAJC17, DCAF10, CD4, MAPK8IP3, ZC3H8, LAP3, PDK4, GSG1L, HOXB6, NR1D1, EFCAB11, DUSP4, MACF1, ATXN10, NLN, SLC35F5, AEBP2, MCUB, ANO1, ATP5PB, RAPGEF2, MTIF3, CLEC12A, ASRGL1, RCSD1, MCM3AP, ATG3, SMARCC2, RRAD, RBM27, PIP5K1C, NUP107, MAN2C1, PPIA, ZCCHC9, FXYD5, ACADM, NCKAP1, PPP2R5A, BLMH, ZC3H11A, WWP2, ROCK1, RXRB, RNF41, BCAT2, TRH, SLC25A20, PRNP, CBX5, RNF7, NPM3, ABCC1, PLIN3, MAGED1, YAF2, FAM50A, CBR1, RBM22, RAB9B, BCL2L1, STX7, GORASP1, NRGN, RAB11B, ZNF43, GPSM3, ERO1B, GPAA1, STARD13, ACADVL, RBM17, REL, XYLT1, BCCIP, IDI1, PTPN12, H2AZ2, GNL3L, CARHSP1, GPHN, MICB, SLC25A4, FBXO42, PEX2, DSTN, PITHD1, MRC1, PSME4, USP37, SLC39A9, ANKRD13C, ABHD2, DENR, MID1IP1, ERCC1, RRS1, SLC39A4, DEPTOR, BNIP2, CTDSP2, CASP12, CST7, ZNF28, IQSEC1, FGGY, MYCBP2, STXBP4, PLEK, TRIM4, SURF6, KPNB1, CPPED1, SMARCA1, RO60, PCF11, WDR3, ATXN2L, TRIB2, TEX2, TMEM68, TP53BP1, PHTF2, OASL, MIGA1, SFSWAP, CD164, GLE1, MRPL43, ATP5F1A, BCAP31, PHF14, MTF2, EP300, PBX3, AP4E1, SMURF1, FAM174C, BLVRB, KIF2A, APEX2, HMGN3, DISP1, DDX49, TXNDC12, PLCL2, DCBLD1, LASP1, MCL1, MICU1, CD8A, CYB5A, BRAT1, TTC17, UHRF2, MAPK1, TMEM70, TDRD3, MAP3K4, EXOC4, RAB5B, FANCL, STK40, STARD3, ADSS2, FBXW11, TYROBP, UBE3C, VCL, PLXNA2, HEBP1, ZC3H10, ZFYVE27, UFM1, TOR1AIP1, OTOG, USP48, MCTP1, AGO1, SPATS2L, GPR34, CFDP1, NSDHL, NOM1, HSD17B7, TFDP2, FLAD1, AACS, TOPORS, CMSS1, USP34, HNRNPR, CAPN7, IGBP1, B3GAT3, DMPK, PDLIM2, GSN, ATRX, N4BP2L2, METTL14, PECR, HACL1, CHD7, CD48, SRI, RBM15, OCIAD1, TPM4, XPOT, MYO1F, RFX7, AGO3, ARAP2, SIKE1, HACD2, MS4A2, EXTL3, COMMD10, SLC2A6, GTF3A, PCBP1, SSBP1, HELQ, HNRNPU, HEATR3, RPRD1A, CAPN1, CD84, VEGFB, QKI, TBL1XR1, IFI27, PSMA5, INO80C, MRPL51, PIK3R1, GPBP1L1, MRPL17, UCP2, ZNF134, AFG2B, TRERF1, PSTPIP2, MAPKAPK3, ZBED1, EDARADD, DBNDD2, SARAF, NOP14, XRN2, EXOC1, FANCM, DSE, CUL3, STK17A, TMEM147, TMED9, PGGT1B, DDX39B, TRIR, ITGAV, IFIT2, MRFAP1, TNFRSF10A, YBX1, POLDIP3, ANAPC2, IL7, PICALM, ZNF528, PIK3C2B, RB1, ZFYVE26, PI4KB, FAR2, SLC25A28, EXOC6B, MTHFD2, PARP12, MFSD8, MAP2K4, EDF1, DDX41, H1-3, ESF1, ZNF222, DOCK8, HYI, MOV10, WAS, CYC1, ATP6V1D, ST3GAL3, PNKD, METTL9, SEC61G, SZRD1, CPNE3, PHIP, VPS4A, TPST2, UBE2E3, CFAP36, TMEM126A, TLE2, SNX2, OSTC, TMPO, POR, BASP1, ZBTB16, RC3H1, MAGT1, UBE2L6, ALPK2, TOMM7, SREK1IP1, TM9SF3, HIPK2, ADCY3, PRKDC, ATP6V0D1, PKIB, ERBIN, CHD3, MET, GSE1, HMGB1, ECPAS, PHF20L1, PPP1R11, IGFLR1, AKAP8, HTT, ARID1A, FBXO34, SMARCA4, MSL3, THOC2, MILR1, CTR9, PSMG4, CUBN, KDM4B, TTYH1, NOP58, XRCC6, APBB1IP, NRIP1, TPP2, KALRN, ANKRD44, CFAP97, NMD3, MNAT1, COX7C, SREBF2, DUSP18, PNMA1, BAX, SLC35A1, TPPP3, NAA10, CASP6, MYO18A, RUFY3, LIG1, ASL, EPN2, ARID5B, VRK3, PDZK1IP1, SERGEF, STRBP, FBXW5, TMEM218, ZNF414, DENND3, BPTF, GGPS1, CYP27A1, FUBP1, ASXL2, SCAF8, SLC25A43, CHST11, VPS29, ARHGAP15, HOOK3, CZIB, RRN3, FADS3, SPTLC2, PCNX4, LYN, TSC22D3, ERBB3, AP2S1, CEP57, ITPKB, CAND1, TINF2, PIP5K1B, ANXA4, LMO2, GSTO1, UBAP2, TET3, CARS1, FDFT1, ASCC2, HNRNPC, CUL9, CD69, MPP1, ATP6V1B2, LSM7, TUT7, TMEM245, ZBTB38, DTX3L, HEXIM1, SLC25A38, PPP2R1A, KIAA1328, NUB1, PSME2, SNRNP70, CHMP2B, SLC36A1, SOD1, L2HGDH, IQGAP1, MIA2, FABP5, PAICS, ARMC1, LCP1, ZC3H15, GNB1, KCNH7, GATA2, CEP250, NRDE2, RBM43, BRD4, SGTA, LAMP2, PIP5K1A, GPR137B, DCTN4, UBQLN4, CAVIN1, EEF2, CHST10, PPP1R12B, RYK, DUSP1, EHD4, SAXO6, LUC7L3, ERICH1, BOLA3, TESC, PTBP3, MLH3, TGFBR1, SWAP70, TRIAP1, EWSR1, DMAC1, GCN1, MAP4K3, GNB5, RNF34, PTPN9, NIBAN1, DYM, TAF15, PAXBP1, BHLHE40, GTF3C2, DOP1B, USP25, NDUFS4, SESN1, RAB3GAP1, FARS2, SFPQ, RGS2, PTGS1, COPB1, UTRN, MTHFD2L, FBXL5, PHB1, RFX2, AKIRIN2
